Gene lists read by software from the paper's tables and supplementary files (Rummagene). Names were converted to human gene symbols, whatever the organism studied; row order is not kept.

Genes (15): BIK PRKDC RAD50 BCL2L2 BMF MRE11 ATM BBC3 IKZF1 BCL2L11 BAD BIRC3 CHEK2 FAS BAK1
Column: CAS-112-2679-s001.doc-2-Genes
Caption: written informed consent from four CML‐CP and four CML‐LBC patients as described in Table **S1**  Table S1‐S5  Click here for additional data file

Paper: PMC8253288
